Paper: PMC1654196
Gene lists read by software from the paper's tables and supplementary files (Rummagene). Names were converted to human gene symbols, whatever the organism studied; row order is not kept.

Column: 1471-2105-7-496.nxml--Unnamed_3
Caption: Performing a methBLAST search is similar to and as fast as regular BLAST [**1**]  methBLAST results of a panel of assays from methPrimerDB (1–12) and literature (13–14)Gene symbolVHLNKX3-1RARBCDKN2AESR1FLT1CDKN2CSERPINB5
Genes (8): SERPINB5, FLT1, CDKN2C, NKX3-1, VHL, CDKN2A, RARB, ESR1
